Paper: PMC10884155
Source: Rummagene, which extracts columns of genes from supplementary tables. Genes are given as human symbols even where the study used another organism, and not in the table's order.

Column: 18_2024_5129_MOESM1_ESM.docx-2-Gene
Genes (14): GAPDH, RFX2, GATA6, DCX, MYT1L, SOX1, PAX6, RFX4, NEUROD1, MIXL1, POU3F2, ASCL1, RFX5, RFX3
